Source: Rummagene, which extracts columns of genes from supplementary tables. Genes are given as human symbols even where the study used another organism, and not in the table's order.

Genes (1897): GUCA1A NLK CAMTA1 SPP1 RP1L1 VPS37A FHOD3 TRDN COL2A1 ATP2B3 TOB1 DLG5 TMEM63B SYNPR LRATD2 ALDOC FAM81A WDR62 CASQ1 PROM1 IFITM10 REEP2 TEKT1 CERS4 RDH10 UNC13C ZBBX SLC22A15 DNAH9 NKAIN3 ZNF382 CACNA1E GABRR2 IGF2BP2 LRRC4C CNGB3 SYT4 GRIK5 ZNF334 CDS1 CDH23 SOX2 PIP5K1B TFAP2B UBXN10 MT3 CPEB1 AMER2 COCH PCMTD2 CHRM1 NWD1 CCDC191 KIAA0513 BTBD3 NACAD AJM1 PPM1H BBS5 LRRC1 LSAMP ZNF772 MAPK8IP2 ZNF404 CACNA1C ATP6V1G2 TSPAN7 SHANK2 GPR26 PPM1E MSI1 KCNAB3 CFAP44 SCN2B SPHK1 CADM1 CSMD2 DPF1 ST6GALNAC2 GALNT9 ZNF544 LRRC4B ZNF365 SGIP1 PLXDC2 SPEF1 CC2D2A RBFOX1 SLC12A6 MOG OPCML LGR4 BCL2L13 CLHC1 OSBPL6 MTUS2 SULF1 GNAO1 ABHD17C ENTREP1 STXBP5L EXOC6 GABRR1 SOWAHA PAEP MOXD1 LRRN2 NR2F1 BBS4 PANX2 UNC79 MYT1L TRIM2 RYR1 ARHGEF4 VASN STMN4 CDK5R1 CLSTN1 BBS1 RAI1 APBA1 ZNF248 SV2A KCNK1 AMPH ELOVL4 STOX2 INAFM1 DNAH2 SEZ6 FOLR1 PNCK CACNA2D2 PXYLP1 SPOCK1 RIBC1 SLC6A15 RPGRIP1 WIF1 PLCD4 USH1C VWA5B2 TRMT9B TMEM132D ERC2 GPR85 NCDN KCNH8 FAM174B KIF5C HSDL1 TMEM231 GLS2 GFAP ODAD1 CBLN2 GPR160 SCG2 EPOP GUCY2F RBP3 ELFN2 TRH MEIS1 CXXC4 CFAP100 PRSS35 GRIA2 DNAAF1 MSI2 GAP43 CAPSL MAPRE3 PAK5 KLKB1 P2RY1 PROX1 C14orf132 MAGEE1 SMOC2 COL7A1 RCVRN EPHB1 CSPG5 GIPC3 RDH11 GUCY1B1 NRCAM CYP4F11 PLEKHH1 GPR37 SMTN PDE1C COXFA4L2 CFAP70 TMCC2 SHROOM3 CORO2B SFTPA2 PTPRO TECPR2 PLEKHA5 B3GALNT1 CTBP2 ARHGAP32 FGF14 MTFR1 FUT3 LMF1 LRRC37A3 GAD2 DRD1 GPM6B TMOD2 FRMPD2 MAP3K9 TAGLN3 KLHDC9 FAXC DLGAP2 PRRT1 GLB1L2 FAM168A SLC9A7 GABRG3 MGAT5B CAMK2B CACNA2D4 RANBP17 PACRG SLITRK5 MAP6 MAP7 SLC27A6 EFHC1 GPX3 LGI3 RAB3IP HPCA CFAP43 P3H2 FBXO36 ESRRB NGFR KIF1A VSTM2B SEMA5B CELSR2 PNMA8A TFAP2A SORBS2 TEX9 DPP6 DRC2 SLC6A1 FAM107A ANK2 LARGE2 DFFB BCAN NSF PTMS IGDCC4 RDH8 LZTS3 SLC2A12 CHN1 APOE SLC15A2 ARNT2 FAM234B MSANTD4 DIRAS2 SDR16C5 SAMD14 LRTM1 C5orf63 RGS7 C2orf81 SLC45A4 NETO1 PRDM8 MAPK8IP1 CLCN2 ITGAV VSX2 ENPP5 MATCAP2 ISL1 IFT80 DBP MTCL1 BMPR1B ITGA8 TCEAL5 NRL ZMYND19 RABL2B CSMD1 CECR2 PCYOX1L KRT222 CELF3 BBS9 AHCYL2 ZIC5 LHFPL3 GNAT1 ESRRG TSPAN5 CCDC13 DOCK3 PITPNA PIEZO2 ACSL6 LENG8 GUCY2D PDC MAP1B DNM1 PVALB TSNAXIP1 EDIL3 LRATD1 ZNF470 SLC1A3 KCNJ2 CFAP144 RCBTB1 TNRC6C DSCAM ZFR2 SLC26A2 PAPPA2 NAP1L2 VASH1 LRRIQ1 ELOVL2 NREP RAB26 CLVS2 SMIM13 DYNC2H1 RASSF2 SAMD15 SPEF2 TMEM151A AMIGO2 SRRM4 NPHP1 PKM ACTL6B ITPKA TAFA3 C12orf76 TF UNC5B GDAP1L1 GRP CHI3L1 RASGRF1 PKIB PHLPP1 SLC1A7 ATP2B2 CFAP418 FMN1 KDM5B COLGALT2 PLEKHA8 BHLHE41 KSR1 BBS12 GPR158 PLXDC1 IFT22 DIO2 ZNF467 ATP1A3 KHDC4 RGS4 BSPRY TMTC2 ATRNL1 SYNGR1 TMEM38A NBEA RASAL1 DYNC1I1 RAD54B OLR1 SLIT1 IFT46 ZDHHC13 LYPD6 FSD1L IGLON5 PHC1 ADGRB1 SAXO6 RBP1 SYT5 ARR3 DRC4 PCDH10 ANKRD34A CCDC74A NAPSA TUB CDH11 TCEAL7 MED12L PMEL HSPA1B PARD6B AMER3 HYI CCNA2 ABHD12B KCNV2 PLAG1 ZSWIM5 MYO7A NCKAP5 CDKL5 GNB5 DEFB119 SLC25A25 FRMPD4 LZTS1 BRSK1 ST8SIA1 CPLX4 ABAT CERKL LMTK3 SEMA3A PDE6G SLCO1A2 ARL13B MYPOP SPTBN4 GOLGA6L9 ABHD8 STK35 PCDHAC2 TRNP1 ILDR2 PM20D2 KIF5A PLP1 CA11 SIX3 DNALI1 CST3 WDFY3 DKK3 DACT3 ASB13 GABRD CEND1 YPEL4 SEMA5A BMP4 ODAD4 ANKRD24 SH3GL3 CSTPP1 STC1 RAB9B SLC24A2 PHLPP2 NHS MXRA7 NKAIN2 RPP25 C2CD2L DLG4 MYO3B MOK TMEM106C MYEF2 SSX2IP SPIRE2 NCAN ACBD7 GRIA1 HYDIN RPS6KA6 ARHGEF9 NSG1 PITPNM2 GTF2IRD1 SMAD9 BBOF1 ANKS1B TCEAL2 TRPM1 CRTAC1 BAIAP2 NPVF INA PITPNM3 FBXL2 WDTC1 PSD3 AZIN2 KIF21A SEC14L2 MIF RIMS3 ZIC1 SLC6A17 COL25A1 HTR2A SLC8A2 CUEDC1 SDK2 SLC24A4 PDPN CLASP1 VWA3A HPCAL4 AADAT LIX1 PGBD5 DNAJC5 CALB1 TGFA VDAC1 MID1 CHRNA4 CCDC136 NME5 COBL KCNJ14 ARHGEF37 LRRC39 DNAJC12 DACT1 BBIP1 CELF6 PPFIA2 SERPINI1 IRAK1BP1 DYNC2LI1 ZNF385B CPEB3 CYB5D1 LMLN GRIK2 SPTBN5 JPH4 SLC35F1 ZNF91 B3GAT1 MAP1A DNAAF11 RPH3A EFR3B PDE6B RAB3A PPIP5K1 PAIP2B PPP3R1 ENO2 FHAD1 GPRASP1 VWA3B USP28 PPP2R2C KLF16 CPLANE1 AK9 FAIM2 IQSEC3 FEZ1 CHI3L2 TMEM196 CRYM CPLX1 PTP4A3 NALCN CAPS2 LRIT3 GPM6A MDGA1 ATP6V1B2 STRIP2 RGS9BP C3orf70 KIF21B ST3GAL5 ADGRL3 USP43 ABCG4 VSTM2L CHST6 CFAP91 ADARB1 SLITRK6 LRRC49 GDF11 COL11A1 RALGPS2 PLS1 FAM124A PCDH15 KCNJ13 NKX2-1 RDH12 LMTK1 MMRN1 PIH1D2 KIF3A KIAA0319 NCS1 WDR35 LRAT ASTN2 GABRB3 GABRG1 PI16 TMEM63C CEP164 USP2 NLGN1 SEZ6L2 RSBN1L GGA2 CFAP251 TRIM9 PTPRZ1 DPYSL5 MTTP PRKCE ZNF782 SDR39U1 ACVR2B METRN OXTR CALN1 WFDC2 SIPA1L2 DRC11 DNAH14 ANK3 GEM HEPH KDR SORCS1 CHST9 ZSCAN21 CIART FBXL16 NTNG2 DNAI1 MOBP NT5C2 BMP7 CSRNP3 RIMKLA SLN SAMD7 CACNB4 KCNB1 HNRNPU CLDN10 HGF MAGI3 ECE2 KLHL32 PLCH2 CPNE6 ZNF300 SAXO2 CAMK2N1 LIPG CLEC4F CABLES2 ERICH3 CELSR3 HUNK NKIRAS1 DMXL2 TMEM145 TRAK1 CFAP65 AMIGO1 SIK1 PHTF1 DNAH17 ROS1 TTC21A NDP MORN4 HKDC1 DSCAML1 RBM4B RGR PTPRU NTNG1 SOX9 TBR1 B4GALNT4 PEG3 NEURL1 PRKCZ DGKE TIAM2 CLDN12 TMEM25 CNDP1 MLF1 TTC39C IGSF3 UNC13B CRMP1 PIWIL1 RRH PTH2R GUCA1B CATSPER2 B4GALNT1 ROPN1L PCDH20 SOX10 CLCN3 KCTD16 PPARA RAB6B SCN8A GET1 SCN1A SLC7A11 CAPN8 GDF10 DRC1 EPHA5 PCARE ZMYND10 PAPPA LGALSL ZNF793 PMP2 PLEKHA7 PAQR6 ATP2C2 FGF11 KCNA1 PTPRT SNAP25 BRINP1 ATAT1 KCNE4 COL9A2 CFAP54 SLC17A6 GSG1 SV2B GRM3 ZDHHC2 RSPH4A KCNC4 WHRN GNG3 CACNA1B SRGAP3 OLFM1 CCDC107 RHOBTB1 TMEFF2 TMEM215 RTN4RL1 KIAA1549 CPLX2 CACNG4 RS1 MT1F PTPRD ADGRA1 PCDH8 HSPA6 EML2 MYOC CNNM1 TRPV1 C2CD5 TPD52 POGK PLA2G2A ZNF514 DPP10 AP3B2 SCG3 ZNF844 SLC46A1 PPFIA4 PAK3 EPHA7 EPB41L5 SCN7A TCEAL3 PAX6 LRP2 STMN2 SLC16A9 PCGF2 SLC39A12 CEP15 SLC6A6 HOOK1 DNAH12 TMEM151B NRG3 GPR162 BMP3 RHO HR KLHL14 MREG NR2E3 AKAP6 CEP85 STX1B PCYT1B POU3F3 IFT81 IGSF11 BCAS1 SULT4A1 ADGRV1 PITPNM1 GNG7 PYGO1 MLLT11 KCNMA1 SNCB PLAGL2 WWC1 DGKI AK7 NCAM1 MT1G DNAI7 PRDM5 PRAME TTC9 MYBPC1 MYO6 FMN2 SNPH CNMD ADAM23 HS6ST1 TDRD7 GRK1 HAPLN4 LNP1 DRP2 DACH1 EML5 G6PC2 PRKAA2 PFKM NFASC SCRT1 HHATL FZD3 GABRB2 KCTD1 STON2 CLIP3 PLPPR4 PPP1R3F SIAH1 NEUROD1 RBM12B NUDT4 MFGE8 TMEM229B FRMD5 MAP7D2 CYB5R2 CRX PTGDS LRIT2 S1PR3 UNC5A SMPD3 ARHGEF26 CYTH2 WDR72 ZNF780B HCN2 TMEM8B HOATZ ST6GALNAC5 BEND6 FABP7 CHST2 C1QTNF3 SOX12 DDX25 KCNN3 SH3TC2 SLC17A7 FAM3C FRZB KIAA1958 CIMAP3 CA10 NME1 MANEAL GOT2 SUSD4 CAMK1G PPIL6 SLC8A1 ASTN1 PRIMA1 CTXN1 CUBN PENK LONRF2 CALY DLGAP1 DCST2 GRID2 GRAMD1C ZNF439 MEGF9 IL18 ZNF253 MEGF10 KCNC1 VIPR2 HECW1 FAM171B ATCAY PCBP4 AIPL1 FZD8 GREM2 SYDE2 CLGN GOLGA7B CKB KCNC3 CRACD FSTL4 MACROD2 CACNA1I CDH22 EHD3 BEX1 RAX2 CACNA1A CCDC85C CFAP221 WDR47 SFMBT2 ARL4D ZSCAN18 SYT1 GDPD1 SPON1 HMGN1 KCNQ3 AIFM3 CCDC40 KCNIP4 CA14 RAB39B SEZ6L KCNH3 CAMKV YPEL2 STXBP4 SLC16A4 RXRG SYT13 CFAP61 MBD6 GDAP1 PPARGC1A COL4A3 FLRT3 OPN1SW ALDH1A2 CFAP46 LRP4 SARM1 TTBK2 GABRA1 CEP290 CACNG2 APOO KRABD2 EYS KNDC1 IGSF21 CFAP263 SANBR C11orf96 CASZ1 CDH2 FAM167A CLIC6 TTC8 ZNF428 ARMC9 SCN2A MPP2 MCF2L2 TULP4 VEGFA ATP1B2 LHX2 FAM229B NIM1K NEO1 CHRNB2 LIN7A GABRG2 CCK SCN3B GRTP1 SCML1 ARHGAP39 BASP1 ZBTB34 PRODH RUNDC3A PTX3 PAPLN NPHP4 TFAP2C DNMBP LRRTM4 SLC4A5 SYT11 ST6GAL2 ZNF471 RAP1GAP CEBPD ARSG HCN1 NAPB SLC13A3 NPM2 CDC42EP4 COL23A1 AGPAT3 MATCAP1 PIERCE1 ANKRD37 IGSF1 CAMSAP1 SEMA7A AFF2 NAP1L3 SLC16A14 SFTPD CGNL1 MEF2D CROCC PFKFB2 ARID3B RAB36 SLC25A22 CDHR3 GLUL INPP5J SFTPC HACE1 GRIA4 PPP1R1C ADAMTS3 MEIS2 MYRF MORN1 DNAI4 NDRG4 PTPN13 ZFHX2 ECEL1 APLP2 IFT27 MTMR7 FRMPD1 CACNB1 GAD1 RIMBP2 TSPOAP1 CFAP90 NEK11 GABBR2 RANGRF LHFPL4 CLUL1 GPR37L1 CHD5 INTU PRR36 RET RORB TBC1D30 FNDC5 TOP6BL MTSS2 PCNX4 MAPK4 APC2 CNTNAP4 ZNF516 KIRREL3 ESPN DNM3 DZANK1 PHF24 SFTPA1 PCSK6 PRELID2 STRA6 TJP2 JAKMIP2 COL8A2 EGFLAM SV2C SYP CTSV OTX2 ADGRB3 GRAMD1B HEG1 C1QB PLA2G4C ZNF540 SLC16A6 RGS9 RAB41 MRNIP GNGT1 HS6ST2 TYRP1 MERTK TLCD5 BRINP2 LBH MPPED2 MEGF11 STK36 CADPS ADARB2 ANKRD42 CDHR1 EPB41L2 MGARP DDC CHRNA3 GABRA4 CALCA HK2 MYRIP WDR17 GRIP1 EFR3A PRTG LAPTM4B OLFM3 TRPM3 SPATA7 DENND11 GPR179 LCA5 BSN SLCO4A1 PRPF40B PFKP MAN1C1 ZNF596 LRFN5 DNAL1 AQP4 CYP1B1 MRAP2 COL4A4 PTPRN2 SBSPON DNAAF19 SAMD12 ACSBG1 KCNJ9 ROGDI PLEKHB1 PFN2 DOK6 CLXN RNF112 RSPH1 H2BC21 PDE6A NR1D1 RYR3 CCDC181 FLT1 IMPG2 CMTM4 CROT CPT1C CLSPN DAPL1 LAMP5 TMEM107 MAK CDH4 ZNF229 MAT2A LRRC46 IGSF9 CYP4V2 CREG2 PEX5L PODXL2 DPYSL3 CACNB2 RELN SLC8A3 ELAVL4 SEMA4B CNTN1 CLASP2 SLC2A1 SCD5 SHC3 F3 STMN3 SEC14L5 ASIC2 KIF9 TMEM67 FAM161B GNAT2 TMEM108 FGD4 NEFL CNGB1 NT5E GPRIN1 CNTN2 TRPC1 NOL4 CP DOP1A SYT2 LRTM2 NEUROD4 SEMA3F PRRT2 RPE65 IGSF9B GNAZ ELOVL7 SLAIN1 NOX4 PKIA ERBB4 DENND6B RNF150 HSPA1A HK1 TIGD4 GRB10 MCUR1 DNAH7 VAT1L GPR137C FAM216B RAB28 SRRM3 TEKT2 DENND5B CIT FAM135B PCBP3 SIPA1L3 DPYSL4 CLEC2L KLHDC8A CASKIN1 GNGT2 FSTL5 RHPN2 COL4A5 EYA1 B4GAT1 CACNA1F MNMIP1 ETNPPL ELSPBP1 KCTD15 PPP2R2B CCNG2 SERPINF1 NR2E1 RGS11 SLC12A5 RP1 ZNF280B KBTBD11 KCNT1 NRSN2 CFAP276 SOX8 ZNF875 MZF1 COL10A1 IFT140 NELL2 CA2 EML1 NDRG3 TMEM98 ZNF483 PCLO PSRC1 FAM227A UNC80 KIAA1755 OVCH2 ZNF81 NETO2 MAP9 DENND2B SYT3 GOLGA1 ZNF462 SCGB3A2 NLGN2 PPARGC1B NCAM2 NOL4L DGKG TLCD3B TBX2 DTX3 PLCE1 NRXN2 CABP5 COL22A1 NCOA6 CABP4 WSCD2 CNKSR2 CAMSAP3 MT1M GRIN2A SLITRK1 ARHGAP44 TMEM179 NPTX1 FAT3 SPOCK3 DOC2A CFAP53 CADM2 CHST1 CNTN4 KCNJ3 ITGB4 RIMS2 CAMK2A MYH11 PGM2 BRD3OS TUBB3 COL9A1 RPS6KL1 OSCP1 ATP1A1 HS3ST4 SRGAP1 ELAVL2 BICDL1 PCSK1N NSG2 TTYH2 KIAA0825 SNX25 ASRGL1 ATP11A FGF9 HLF DZIP3 TTLL5 AMY2B DNER EZH1 WIPF3 TDRP GUCY1A1 NEK10 STXBP1 REEP1 KLHL4 UBN2 ADCY1 ZNF536 GIPR OPALIN GUCA1C CTSD RTN1 JAKMIP1 TNR RELL2 UNC5C KLHL13 CEP70 UCKL1 SLC6A9 ELAVL3 TAFA5 BCO2 EPHA3 SCAMP5 MAP2 IMPDH1 TMPRSS3 MYL5 RIC3 CDKL2 UNC13A PTCH1 MFAP3L GRIN2C UNC119 FOXG1 HSD17B14 MDH1B GRM5 VPS37C USP32 SCN3A UBAP1L ZDHHC11 RARRES1 ARMC3 USP54 ABI2 ELMOD1 MARK4 SLC12A2 ZBTB18 ENKUR DLG3 AHI1 RHBDL3 KLHL8 CPE TTLL4 NRXN1 GRIA3 ARL6 TSPAN11 DIPK1C KIF3C MAB21L1 RALYL PREPL WNK2 RTBDN PAQR4 CAMK1D KLC2 PIANP DISP2 ZNF787 OPN1LW PPP4R4 CNNM4 SAMD5 TTLL7 SAMD11 REPS2 AGAP1 GPR173 MBOAT2 CTNND2 TMEM232 FBXO22 ARHGAP42 CADM3 ALG10B AMN1 COL4A6 WDR31 GABRA3 USH2A TTBK1 TBC1D32 RBKS BEST1 CNTNAP1 AKNA ROBO2 SCAPER PDE6C ST18 CIPC DOK5 DNAH6 ANO2 MLC1 ITGA10 POMT2 SLC7A14 SLC4A7 VTN TUBB2B FOXC1 LRRC23 PLCH1 BAALC PFKFB4 ABCC5 KCTD7 RIMS1 CFAP69 ATP6V0A1 PPEF2 NEUROD2 EGR1 ZDHHC22 LSM11 ZNF736 GPSM2 KCNJ10 GPRASP3 RNFT2 ERBB3 DRC9 SHISAL1 BHLHE40 UNC5D RAX KCNA2 PADI2 CFAP47 SLC25A27 KIF27 VANGL2 TRIM36 KSR2 PTN SPTBN2 KATNIP SH3GL2 TUBB4A ZNF606 DOC2B CELF5 SMIM24 SVOP MGP DDR1 PSD2 PRKCA MADD STK33 KIAA1614 SNAP91 CDK5R2 RASAL2 OGDHL TULP1 SYNJ1 RIMS4 VWA7 VSTM2A APLP1 PLPP2 FAM161A SLC4A8 CFAP36 KBTBD12 SHROOM2 ZNF418 RLBP1 LRP2BP ALMS1 DDAH1 NPAS3 TMEM200A LPCAT1 DPCD NEFM SYT9 CRABP1 PHACTR1 ZNF224 SHISA7 NALF1 LRTOMT VSNL1 IFT20 NRIP3 DNAJC6 ATP6V1B1 TMEM35A RD3 TNIK CDH12 ICA1L GRIK1 TGFB2 LRRC4 NRSN1 CCDC24 BEND7 ANOS1 ATP8A2 MAST1 PCP4 HS3ST3B1 TMEM86A GRIK3 CACNA1D WNK3 SLC2A11 PRUNE2 HS6ST3 ENHO TOX3 AMMECR1 CLCN4 NXNL1 PPM1J RARB ATP13A4 ANGPTL7 SHANK1 GLMN ONECUT2 ZNF667 FXYD3 CLSTN3 RALGAPA1 GRIN1 COL24A1 IL20RA SRCIN1 CNTNAP2 JAM3 UBE2QL1 CDK20 CFAP57 P3H3 PDLIM3 RNF157 CTTNBP2 NEFH KCND1 AHNAK2 RABL2A DCLK2 ABCG1 WDR54 TOP2B HEY2 ITM2C DDT MYT1 PER3 SAG SLC60A1 MDGA2 EGLN3 PPFIA3 ADD1 DMD CADM4 MPPED1 SLC1A2 CNGA1 SPATA6 COL28A1 CACNG3 SLC16A1 SCRN1 PPP1R9A SORCS2 DUSP26 EML6 HAPLN2 CPLX3 BAMBI RNF182 TMEM237 TMEM178A EFCAB6 MTA2 CCDC184 RUFY3 CACNA1G GK ATP1B1 GNB3 BEND5 CRB2 STPG1 CRB1 TPRN OMG STAC2 PRPH2 PXDNL ADCY2 TRIB2 SLC6A12 ITGB8 LRRTM1 PSD SLC16A3 MYO3A LRRC27 NECAB2 GNG13 NIPAL3 IFT88 MAGI2 ARHGAP33 FUT9 CDC7 CTNNA2 GRM6 ADAM19 ABCA7 ZNF432 BBS7 RALGPS1 SLC22A17 NEXMIF LLGL2 ACHE SERINC4 ANKRD33 SPMIP6 GNB1 IFT172 PDE6D IFT70A FHIP1A NRXN3 ZNF608 GPR12 CELF4 FAIM B9D1 SPAG8 IMPG1 ETV5 EXTL1 MAP3K12 PCSK2 ZNF30 NECTIN1 TMEM130 PTPRN TGM2 DNAH10 PDE6H PNMA2 WLS CCDC146 RABGEF1 MINAR1 RSKR ZNF883 CEMIP ZNF594 DLG2 PODXL ZNF609 TTYH1 GPR137B MPP4 ST8SIA3 ARK2C CFI GATB KCNC2 PLEKHA6 HERC3 LY6H NAV2 CACNG7 SYN1 FAM222A PRCD GBA2 LRIT1 MAG BTBD8 SLITRK2 MYO5B HES1 AFF1 TIGD2 VOPP1 PLA2G5 RNF170 BEGAIN EGF PAN2 DRC3 ADAM11 STK32A NDNF RAPGEF4 IGF1R PHYHD1 TCTN2 FA2H CNKSR3 MAP3K13 KIF19 VSX1 NAT14 BRSK2 IFT56 SLC38A3 KIF1B ANKRD33B DDB1 PCP4L1 EPHA10 FANK1 TMEM178B OSBP2 HSPA4L CHN2 SPAG6 FAM169A JPH3 KDM4B SLC4A10 DZIP1 CFAP52 CABP1 GPSM1 DPF3 PHYHIPL COX20 NTM PLCB4 RGS16 CCSAP VGLL4 SLC15A4 C11orf87 TMEM132A C3orf18 HOPX PACSIN1 CUX2 TMEM59L RCAN2 SLC23A2 TCTN1 PPP1R3C ZNF385A ARL3 KLHL41 SLC25A29 RGS7BP TTR SLC24A1 STX3 CDH20 ROM1 KIFC3 GRM1 PPP1R3E LBHD1 ABCA4 THSD7B DGKB SEMA3E LRP8 REEP6 EBF4 CCSER1 EGR3 L1CAM
Column: ACEL-20-e13280-s008.xlsx-Table_S3_Related_to_Fig_S4-Unnamed_7
Caption: distribution of total counts among samples, which we used to remove low‐expressing samples (Figure **S1**)  Tables S1 and S12  Click here for additional data file

Genes (1824): WDR43 CEP152 MYC PCDH12 STK10 UGT1A1 LYPD3 IL2RA PLEK ASPN KANK3 PPP1R18 ZNF350 OASL SLC25A1 LEP DCN ITGAL KRT16 GPN1 KCTD12 MYBL2 PTTG1 EMCN EFNB1 CCNH RAP1B GZMA ST14 ZNF600 TNFRSF14 NCF2 TRPV2 PCOLCE2 HSPA12B FCMR SPRR1B MAL SAMD9 CYB5A ITGA7 ZNF331 C9orf78 LPAR6 PEX16 PARVA PLEKHG6 ACVR1C AURKB HEPACAM TRMO ALG3 LCN2 CD28 CMTM7 ADA SH3KBP1 RNF213 CX3CR1 BHMT2 LGALS3 MME EMP3 SLFN11 ID2 IMP4 CHIC2 FGD5 NECAP2 TMSB4X SKAP1 GJB2 LAMA4 APOB CFD BST2 ZFP36L2 ELF3 MAPK1IP1L FAM32A CSPG4 GBP3 AKR1C2 SLC25A37 PPP1R1B BMPER DMGDH EMC3 IFIT3 LAIR1 KANK4 DSG2 PISD KIAA0040 CDKN2B CYP20A1 SELL ATP10A LY6E C1orf116 CYP26B1 RIGI MRPL9 APOA2 CAMK1 FPGS FCER1G ARHGEF1 ASPNAT KIF23 CYBRD1 ARHGEF15 MMP7 CLDN7 CCDC170 REG1A GC LCK NCK1 ANKRD36B LAMC1 SELPLG LILRB5 RSPO3 TIFA SMCHD1 ERAP1 MS4A6A DDX47 ICAM3 IL10RB SLFN5 FABP4 AADAC PEMT PLK3 ACSS2 RUNX3 MTHFD1 LTF MUC21 HPS1 IL4R ZEB1 FAM43A FCGR2B PDZK1IP1 TRIM14 TANK ATAD2 PDLIM2 ZDHHC12 DUSP2 PRAG1 ANO3 SVEP1 GRK2 PRRX1 HBD IL32 UGP2 FMO3 SLC18A2 PGGHG APOBEC3C RNF149 GCH1 APCS SCNN1B SLF1 ACO1 PUM3 CDC123 PRG2 TNFAIP8 RO60 IL1B BCL11B IL2RB KDELR3 MAP3K7CL PRXL2A GLDN CD37 GGTA1 TNFSF13B EVPL BDKRB2 FGA ABRACL CRP REST HSD3B7 CPM KIF14 ZNF567 PPARG BPIFA1 ASF1B POLR1C GPAM SPINK1 FCGRT AHNAK TNFSF8 PSMB8 DPP4 SHKBP1 PTPRCAP DCBLD1 SNRPB CD4 ITK GPX7 EHD2 RPUSD2 TBCC EAPP ACSM5 UBA7 SCNN1A SACK1D ZNF430 SPRR2A RNFT1 TXNIP SLAMF7 DUSP1 EVI2A TRPC6 PELI1 MRPL55 TMEM123 IGLL5 TPST2 CGRRF1 KRT10 NOVA1 LTV1 BAZ1A CTSW NRN1 B3GNT2 SEMA3G NLRC5 MCUB PIM2 IGSF6 PAXX ARHGAP20 TRAPPC2L SPN ZNF101 RCAN3 TKT HTRA3 HJURP C16orf54 ARHGAP45 ICAM2 CSF3R ETS1 ADCY7 TMEM131L SLC29A1 GIPC2 ITIH5 ZNF644 NFKB1 PARP8 IRF1 TMEM140 PRSS3 POLE3 C1orf35 GIMAP4 CCND1 SPI1 MBNL1 MXRA8 SIAH2 ITGAM SHANK3 EPHA1 SECTM1 FBP1 C8B ORMDL3 RPS19 TGM1 CPA2 CD44 COL5A2 HACD4 S1PR1 POLQ GYG2 SRPX2 FTL RCL1 KRT8 FOXP1 GRK6 CCDC12 PLIN4 CD53 SRGN GIMAP2 RNF135 RHOV RCC1 OXNAD1 MYD88 EXOSC9 PMM2 ALAS2 GUK1 ZNF581 ELF1 ANO6 SLC51A CNOT12 DUSP11 AREG ADGRE5 CXCL8 TP53I3 IGF2BP3 GABRE AGO2 RHOG SH2D1A BOK MBNL3 MPEG1 RBP7 DPT ETV3 NID2 HOOK2 SNCG PLAUR NSMCE3 TOMM5 HLA-A KBTBD8 ASPA RPS4Y1 NOL10 TACSTD2 NOTCH4 CPA3 CTSG ADRA2A SIRT7 TNS2 ORM1 CALHM2 CREBRF PLXND1 ITPRIPL2 CYBA TPX2 TIMM22 HTATIP2 YPEL5 CCL5 RSU1 HACD2 PIK3IP1 MORC3 PFKFB1 LEF1 TRAPPC6A SLU7 PALM FAS GPR34 CES1 LSP1 CA1 TREX1 BMP6 BRMS1 GPSM3 UBXN1 IFI27 PTGER3 S100A14 IER2 CDCA4 ITGB1 NGDN DCP1A LTB SERPINC1 LHX6 CHMP1B CXCL6 TUBA4A TMEM132C HMOX1 B2M HAS2 PLP2 NFKBIA HBB POSTN HSPG2 NCAPG RUNX2 RAP2B TYRO3 TEK BIN2 TAL1 GCHFR FHIP2A NQO1 WIPF1 ARHGEF6 CASP10 LEPROTL1 NFKBIZ PSMD9 LFNG LCP2 GIMAP8 MFAP5 CDA CCNL1 IRF4 TIMP4 OAS2 RUNX1 OLFM4 OAS1 PARP14 MED15 CDC14A BMP1 PIK3CD BPIFB1 GNG2 RFTN1 ZFAND2A APCDD1 CLEC7A ODC1 PLEKHF1 RPLP2 CHIT1 CMPK2 XAF1 ACACB NUSAP1 MCAM BTNL9 MTF2 AGXT DOK1 GASK1B KDM5D FGF2 DDR2 RAC2 REX1BD NFE2 RPL18 GSTK1 BUB3 ANXA2 KIF20A ITGA11 TLN2 ING3 EEPD1 CXCL13 WASF2 GMFG DLC1 HLA-E PARP12 GBP4 IFI44L RIPOR2 CSF2RA ESYT1 ADAMTS10 COL12A1 TCF7L1 MIF4GD ABCC3 RNF139 ZNF366 LIME1 CASP1 ADH1C FGB KANSL2 LRRFIP1 AVPR1A NOTCH3 CA4 GABRP SLIT3 PLA2G4A H2BC12 DHX58 DDX3Y CEP85L ISG15 SPON2 EBF3 ITGB2 COL1A1 APBB1IP CREM TSPO PNPLA2 KRT13 DEF6 MR1 TGFBR3 HENMT1 GBP1 KNG1 MPZL3 ERG BTN3A1 THRSP HOXB2 RBM38 IL17RE SF3B5 AMBP CPPED1 NME4 TMEM35B CXCL5 SP140L BANK1 DSC2 ACADL ITIH1 IRAK3 PEAR1 CORO1C RIOK1 TRIM5 ANKRD39 TRIM22 PALMD TK1 CBLL1 TBC1D10C HLA-B TNXB NINJ1 STK26 CD300A CD82 CD55 SYNGR2 BST1 UTP15 TFR2 ADAMTS5 SCEL SCD PPP4C SOD3 LAT TMEM160 CD300LG FMOD DOCK11 GPRIN3 NKAP STEAP4 ARHGEF40 TGFBI MUC16 FST GMIP NCBP2AS2 S100A8 RABAC1 IFI35 FOLR2 CDC42SE2 SCUBE2 H4C3 GRK3 ALDH2 PHF11 TIE1 CCN5 CAV2 TNFAIP2 GADD45G CDKN2D RNF125 BCAP31 ADGRL4 KRT6C LBR TNMD PRSS2 FERMT3 RCE1 PECAM1 RBM34 ACOT2 VIL1 MRM3 ZAP70 KYNU KRT5 KCNK5 NOSIP PAPSS2 RGS2 DEPDC1 MRAS SLC37A2 ZNF217 HLA-DRA SCAMP2 SERPINB1 RAB8A TRABD CLP1 CDH5 STS SACK1B SH3TC1 DBF4 YDJC DENND1C RPS14 PIM1 RASA3 LAMB3 CCL20 NXT1 PTPN22 SDC1 EPSTI1 ARID5B CD3E PCK1 NXT2 HLA-DRB5 SMPDL3B HCST SERPINB2 PPY KRT19 SLC16A7 SLC43A1 CPA1 ZWINT CSTF2 VSIR SYTL3 APRT SRSF7 KLB NMT2 JAML GPR65 XDH ADAM33 ELF4 INPP5D ADCY4 ESPL1 KCNJ15 SAA1 COL3A1 KRT3 ITGB1BP1 HRG SCGB1A1 FBLN2 ITPKB CRTAP WNT11 RASAL3 CENPE STK17A FOXN2 CRIP1 GSDMD SLC75A1 CEACAM1 BTG1 IFIH1 SLC7A7 PTPN6 ATG3 NOC4L BID ZNF394 ARHGAP9 NNAT SAA2 GLYCTK DOCK8 APLNR GABPB1 GTF2B EMILIN2 ASTE1 EREG VAMP5 C12orf75 TOM1 SPSB3 TOE1 MFNG ITM2A NR1I2 ADAMTS15 SNX9 CLEC2B CIDEA ASPM AIFM2 CD84 NOP58 TSPAN15 SIX1 OTUB1 ARHGAP25 KMT2E CLIC1 TC2N ANGPTL4 STAT6 ELMOD3 CILP SPINK5 KRT7 PPP1R1A TRHDE RCSD1 KLHL6 GREM1 SERPINA1 BCL3 TRIM56 DAPP1 CD69 TNFRSF10D SORBS1 RNPEPL1 ANGPTL3 PYROXD2 ARHGAP30 PMAIP1 KLHDC7A BLOC1S4 MLXIPL HK3 PLAU TRARG1 RNF166 NRBF2 SIRPB1 FREM1 PEDS1 PNLIPRP1 TAF3 SRPX TMEM11 IKBKE DIPK2B NAGPA ECM1 PIAS1 FGR PLAGL1 SLC25A16 TMPRSS4 DAPK2 CYTIP TREM1 RBM43 MZB1 SLC66A3 CPNE2 NID1 RILPL2 MKI67 EPS8L1 ZNF18 S100B AOC3 SLC22A3 IL16 HLA-F PCED1B EGFL6 TSC22D3 SUMF1 VKORC1L1 CD2 IGFLR1 IL18R1 CYP1A1 TACC3 CHEK1 COL6A3 IMP3 ADK PECR ADIPOQ SERPINB13 FXYD7 DSG3 ADH1B PHLDA3 SAMHD1 TAGLN2 CD93 IRF5 NLRC3 RNF126 P2RY10 TNS1 KRT1 TRIM59 TST MAFB GNA15 CD96 ACE LMNA CDK1 EVI2B CYLD FXYD5 GP2 AQP1 AKR1C1 MEST ZNF107 HLA-DOA FBLN7 ZNF136 NATD1 ZNF408 BTN3A3 KCTD20 DAZAP2 LGALS1 ANPEP PLA2G7 PPP1R15A SP110 POLR1F S100A2 USP3 PLXNA4 CXCL12 PSMB1 DOCK6 CENPC MDFIC CD247 KRT76 IKZF3 TES THEMIS2 TNIP1 ESRP2 NUAK2 TMBIM1 ZC3H12A PKD1L2 ADISSP RPS6KA1 NFKBIE TCIRG1 TP63 PKP3 CPXM1 FNDC1 TMEM100 CCND3 LUM RNASEH1 PHYKPL HAUS3 PDE4B CCDC3 RNASE4 DIPK1A ENPP1 CSRNP1 CALML3 TLN1 LVRN SS18L2 ASS1 UBE2L6 PLIN2 ALOX5AP C19orf12 HERC5 IFITM1 ADAM8 TMPRSS2 COL4A2 TALDO1 CARD19 CD151 SOX7 BCL6B MCTP1 NCF4 SLC30A10 FGD3 TSKU PIGR ACCS MAP2K3 FSAF1 CENPU RASGRP2 BTN3A2 CCNB2 FOXM1 IFI44 BTK PIEZO1 VAT1 LSM10 IL10RA INPP4B FGL2 TNFRSF1B A2ML1 CLDN5 HELLS TMCO4 CNN2 CAPG G0S2 GBP2 JUNB FOSB S100A11 ZFY CALB2 TSHZ2 MELK NECTIN4 DCLRE1C FAT2 PLVAP MMP28 BPGM JAK1 CRABP2 KLHL5 PIM3 ABCG5 ARRDC2 REEP4 CLCA2 CCNDBP1 SCAND1 SELENBP1 PIK3CG PPM1M DHRS3 DUS3L TNFSF10 PDE3B IKZF1 PLCG2 ANO9 EIF1 LOXL2 LIMS1 MS4A7 DGKA ANGPTL2 IL6R ZNF791 ANKRD36C MMP12 BRAP CYTH4 PLS3 STEAP1 SLA F5 CD74 GNG11 VAMP8 ST8SIA4 CTSS MYLIP CD6 TOP2A TGFBR2 ALDOB NIP7 TCF7 HCK LILRB2 AQP9 SPNS1 HDIP1 LYZ GNG12 GNAI1 CCR1 NPR3 STK4 ROBO4 TGFB1 HLA-C RSAD2 C4BPB SACK1A LPAR2 MMP10 LGALS12 GBP6 VNN1 PRKCD NFATC1 DRAM1 MARCO MYO1C KLK11 ITIH3 BIRC5 TRIM38 ALOX5 MTURN SERPINB3 UTP4 IFI30 TAGAP ZNF468 JTB PHETA2 TNFSF12 MASTL PRKX REG1B CEBPA PRG4 KIF20B S100A16 VNN2 CCDC69 CSF1 IFNAR2 SH2D3C DOCK2 MSL3 MAP7D3 CNOT8 SERPINH1 KLF8 AHSG FHOD1 FAM174C CASP8 CXCL17 HLA-DQA1 RNF113A GIMAP1 CXCL10 GNLY SHMT1 TMEM179B CD8A GPD1 NABP1 CPN2 GET4 HNMT CSF2RB SAMSN1 MMP1 MYDGF AHSP APOL6 SDF2L1 TRIAP1 CXCR4 KLF11 OSER1 KCNA3 HCLS1 TSTD1 MAPRE1 RBM3 SLPI PML PCK2 JUN MYADM CKAP2 TRADD PRTN3 HSD17B11 AOX1 NLRP1 ANTXR2 ACSF2 CD58 SNRNP40 HLA-DMB MEOX1 COL4A1 ABCB11 STAT4 GLRX TESPA1 C8A TMSB10 TNS4 TBC1D15 SELP PMEPA1 SLC35C1 ZNF92 CELA3A COL6A1 DEDD2 ARPC5L ANKRD12 CCDC88C CDKN2C GPR146 RRM2 WDR74 HAVCR2 PDGFB MSMB ADAM12 CIDEC SFN SNAI2 PPP2R1B ITSN2 RASSF3 MYO1G CPS1 ALDH4A1 CLEC2D RPF1 RPS3 NR1H2 MMD DDX39A FYN CRLF3 SARAF WDFY4 CAT HSH2D RNASET2 VGLL3 HBA1 UBE2C RELB FLT4 CD34 TYMP LRP5 DPYD CARD11 PKLR GTF3A COX19 PRF1 PRPF18 SLBP MYB S100A4 ACSL1 MMP13 PKN3 RHBDD2 LRP1 LAT2 TP53I13 LRRC25 LIPE OTULINL STXBP2 KLF2 MBOAT1 COPZ2 F2R CAVIN1 NFATC2 FGD2 KCND2 SKAP2 MEDAG TK2 FSTL3 THBS2 PLEKHH2 GALNT15 NMI IL7R MYO1F BUD23 NPR1 RETSAT DUOX2 KLF6 FYB1 ITGAX TGIF1 KRT14 ARPC1B LST1 PPP1R16B CD79A PDE2A MAD2L2 PSMB9 CARD16 EHF MED10 SLC5A6 MGST1 RGCC AIF1L ANXA5 HSD11B1 CHRDL1 R3HDM4 TAPBPL IRAG2 IL2RG IFI16 ATL3 LGALS9 FABP5 CCM2 RNF138 NMB TRIM21 HBA2 PFN1 JCHAIN HLA-DQB1 CLPS CYBB TRAT1 HLA-DPB1 TUT7 EML4 ITGAE AGPAT2 TSEN54 LCP1 SYK RRAS AQP7 KRT15 TMEM243 PLA2G1B C4BPA IL27RA STAM TESC ICOS ZNF800 COTL1 TMEM37 IL17RA LIMD2 AQP3 PDE11A PTGIS MASP2 SLC25A10 MIS18BP1 BNIP2 CYP4A11 DAAM2 CD5 TMT1A TRIM29 GPX1 RAB25 SYTL1 TM4SF18 HMGB2 TMC6 STX11 WAS GYPC SEMA3C AIF1 ZBTB1 TACC1 NR1H3 PTGS1 LPL NOL12 INS SFRP1 TBC1D2B CORO1A ANKRD29 SCARF1 UTRN ELOVL5 GPATCH3 IGSF10 ARHGAP27 FMO2 MED30 HLA-DRB1 GPX4 SLFN13 YAP1 UBD SAMD9L ARPC2 ARHGAP4 ABCC6 GGNBP2 UCP2 BUB1B HLA-DQB2 SLC4A1 DSC3 IL3RA CEP55 CLEC3B CD24 C14orf180 CD248 COL6A2 TFEC GHR PTAFR ARHGAP28 REG3A VTCN1 NRP1 NAT1 PPL NFAM1 ALB FGL1 HBM ECM2 IER5 ARL4A RBP4 PRDM1 UTY PTGFR GRN TOP1MT FASN PSMB10 PC MSN CYP3A5 RIPK2 CST7 MACC1 POU2AF1 ZNF335 PSD4 DOK2 C1orf115 FCN1 ADGRF5 PLCB2 SRP19 SERINC2 AGTRAP KRT17 RPLP1 SERPINB8 SLC1A5 CASP4 VDR UPP1 PSMA7 FSTL1 CD36 PTPRC PLAAT4 APOBEC3G BACH2 TYROBP S100A6 NUDT1 BORA ABCD2 LILRB3 SQOR SLC43A3 SLC31A2 SLC19A3 EMP1 SH3BGRL3 DSEL ARHGAP15 RAB32 EPB41L4B COL1A2 OAS3 CCR5 BLVRB CKS1B NPY1R MDFI KLF10 COPE NCOA4 GLIPR2 ZNF14 TTF2 FABP1 BCL7B CEACAM5 GIMAP6 CAV1 CSTA PHLDB1 SERPINB5 TRAF5 TSPAN14 ARID5A BTBD6 KRT80 ARHGDIB ERICH1 RNASE6 CCDC18 FLI1 COL15A1 CTSC CCDC59 SIVA1 HLA-DPA1 CFP FN1 FNBP1 PRSS1 MXRA5 OLFML1 CIMAP1B DNTTIP2 PFKFB3 RERG ADRB2 DENND2D TMEM64 ITGB7 MMP9 NDC80 S100A9 HSD17B13 ALS2CL PTPN7 NCAPH COL17A1 CARD8 CDC20 C1orf52 DNAJC2 TUBB6 INHBB SDCBP CLPP CNR1 TNFAIP3 DGAT1 ACTB BCL10 GPIHBP1 USP18 PDE1B OCIAD2 FMNL1 ACAP1 KLK10 CD83 F11R LRR1 SYTL4 ITGA4 ABT1 BCL2A1 SIGIRR P2RY8 GPX2 DOK3 FZD4 ERV3-1 ADAMTS2 MYCT1 SBSN TNFRSF25 MLKL KCNN4 VAV1 NUDT16L1 CALHM5 TRIM58 ABTB3 IFI6 PIGC BTG3 CCR7 SASH3 S100A10 PARP15 CLMP HEBP2 GADD45B ELOVL1 STING1 PTPRE MYH9 ZC3HAV1 ELANE RPIA ADH7 NCKAP1L CD109 GPC3 SPRR3 PARP9 SLC6A14 GIMAP7 SLC25A39 ALDH1L1 BUB1 CLDN18 GBP5 RHOH HHEX TLR1 MEOX2 CEP128 PSME1 SNRPC SNX33 FKBP11 EIF2AK2 ISG20 EMX2 RHCG ARL4C CYB561D2 RESF1 PLBD1 HFE PRSS8 GPR183 AGTR1 CDK6 MUC15 PCLAF CLDN4 NEDD1 MCM5 SH3D19 LIPA APOL3 CIITA FHL1 MS4A1 ZNRD2 IFIT2 RNF130 TNIP2 IL15RA RIN3 CD68 LTBR ZCCHC24 PSMG2 FPR3 STAT5A CD86 LOX CLSTN2 CD164 MMP19 CRNN VRK1 CPED1 ALDH3A1 TMEM184A IRF7 KRT6A IRF8 MYOF SPINT1 ANXA1 KRT4 LDB2 FAM241A FGG NOSTRIN SPARC SLC5A9 ARAP2 SH3BGRL LAD1 PPIL4 FBN1 PRKCH NR3C1 LIMA1 PI3 CYP8B1 POF1B NR4A2 CYB5R3 SERTAD1 FAM114A1 MMRN2 ZNF845 OSGIN2 HSPB6 SP100 ASCC2 NFKB2 TENT5C TMEM273 ELK3 ABCG8 CD48 ABHD15 PLIN1 IL1RN CDCA7 AR IPCEF1 DLGAP5 FCGR3B GLIPR1 BPIFB4 EHD1 RAPGEF3 RSRP1 WHAMM RASSF5 JUND CAMK4 RGS1 MX2 KLHL28 SLC25A43 PROC HMCN1 VCAN GLYAT CST1 PDGFRL SAP30BP CSAD SCN4A PLAAT5 ARID4B FBXO7 SNRPB2 MAN1A1 TCP11L2 MRPL22 TMEM154 SLC27A3 LYSMD2 FOS ABCC9 CD99 RASSF1 EBF2 ZNF766 EIF4EBP1 PRKAR2B SEC61B SCRN2 DMBT1 PRR5 RPL30 FBLN5 HOXB3 RGS19 CXCL14 ZFP36 MGLL MX1 CRHBP ANGPT1 PTGES SCN4B SLC9A9 KLF3 TBC1D16 NKG7 ELMO1 PLEKHG5 KRT6B TRAF3IP3 RGS10 TBX15 CARD6 TUBA1C AIP ARID4A PABPC1 BIRC3 VWF CTSE DIO1 ADAMTS12 P2RX4 VAMP7 FES SLC50A1 PXDN ITSN1 MCM6 FAM107B MNDA RAB7B NOP16 DGAT2 ERAP2 LPXN CEL GPS2 COLGALT1 PHLDB2 SLC17A9 NPL CMTM3 RTKN2 LILRB4 SIDT1 SSH2 ITGB3 PIK3R5 AGMAT STEAP3 COL5A1 ADIRF PRXL2C FAH CYYR1 NEURL1B STK17B TAP1 FOXO1 EPB42 LAPTM5 DDX28 TMEM200B CISH TMC8 RARRES2 KCNK6 DTL PRKCQ PLAC8 ADGRE2 PLAAT3 CCDC80 ESAM SLC29A3 DDB2 HLA-DMA JAK3 SIGLEC1 HCAR2 IGF1 CIB1 LRRC8C EBF1 ATG16L2 AKR1C3 CAVIN2 POLR1H KCNIP2 PPHLN1 PTGER4 ALG5 ORAI1 KIF22 ATP8B4 SLC8B1 PARVG ZNF267 CD52 AKAP17A ITGA1 MAN2B1 RBM48 NBEAL2 ANKRD44 ITIH4 ENPEP AOAH CHD1 ALKBH6 CD3D ATP2A3
Column: ACEL-20-e13280-s008.xlsx-Table_S3_Related_to_Fig_S4-Unnamed_8
Caption: distribution of total counts among samples, which we used to remove low‐expressing samples (Figure **S1**)  Tables S1 and S12  Click here for additional data file

Paper: PMC7811842 (part 3 of 7)
